Paper: PMC11068219
Gene lists read by software from the paper's tables and supplementary files (Rummagene). Names were converted to human gene symbols, whatever the organism studied; row order is not kept.

Column: v319.xml-Table_2-Gene
Genes (5): RPL37 MYH8 ACTN2 BGN MYH7
